Gene lists read by software from the paper's tables and supplementary files (Rummagene). Names were converted to human gene symbols, whatever the organism studied; row order is not kept.

Genes (25): GRM6, KRTAP8-1, CDO1, TRIM58, TBX20, GALR1, TLX3, SALL3, SLC2A14, HOXD9, SST, HOXB4, NEFM, NID2, BNC1, PRAC1, LHX1, PHOX2A, EDN3, AJAP1, EOMES, HOXA9, HOXA7, SIX6, GAS7
Column: fonc-09-01281.nxml--Symbol
Caption: were hypomethylated in tumor samples, while all other 59 probes showed a hypermethylated status (**Table 2**)  Differentially methylated probes detected in the Gene Expression Omnibus (GEO) datasetsSLC6A2TRHZNF781PRDM14HOXB4TUBB6ZFP41VSX1PRKCBADRB3PDE4BHLA–GDPYSFERD3LGALR1HOXD8ABCA3PTGDRZNF577HOXA13ADCY8DAB1ZNF154CACNB2CUX2VIPR2TULP2RIMS4CCND1

Genes (27): HOXB4, CUX2, ADRB3, TULP2, ABCA3, ZFP41, HOXA13, DPYS, VSX1, PRDM14, FERD3L, CCND1, TRH, PTGDR, RIMS4, VIPR2, ZNF577, ZNF154, CACNB2, TUBB6, SLC6A2, GALR1, PRKCB, HOXD8, DAB1, ADCY8, PDE4B
Column: fonc-09-01281.nxml--Symbol_1

Paper: PMC6901798
